Paper: PMC13528628
Source: Rummagene, which extracts columns of genes from supplementary tables. Genes are given as human symbols even where the study used another organism, and not in the table's order.

Column: HEM3-10-e70463-s001.docx-8-Gene
Genes (60): ASB13, AUH, BANK1, BATF3, BCL2, BTG2, CARD11, CCDC50, CCL17, CD24, CD80, EBI3, FSCN1, GPR137B, GSK3B, IFIH1, IL13RA1, IL21R, ITPKB, JCHAIN, LIMA1, LIMD1, LY75, MAML3, MOB3C, MST1R, MYC, NECAP2, NFIL3, OPA1, OR13A1, PDCD1LG2, PEG10, PIM2, PRDX2, PRKCB, PTGIR, QRSL1, QSOX1, R3HDM1, RCL1, RFFL, RHOF, S1PR2, SEMA7A, SERPINA9, SGPP2, SHISAL2A, SLAMF1, SMIM14, SNX11, STAT3, TFPI2, TMOD1, TNFRSF13B, TNFSF8, TRAF1, UBXN4, VASP, WDR55

Column: HEM3-10-e70463-s001.docx-9-Gene
Genes (73): ACOT1, ADAMDEC1, AICDA, APOBEC3A, ATM, BCL2A1, BRI3BP, C1S, CAPG, CCL18, CD14, CD163, CD274, CD40, CD44, CD47, CD68, CD80, CD81, CD84, CLU, COL1A1, CR2, CSF1, CSF1R, CTCF, CTSB, CTSH, CXCR4, DCN, DPYSL3, EIF2B4, FBN1, FN1, GSN, HK3, HSPG2, IL18, IL34, ITGAM, ITGAX, ITGB2, LAMB2, LAP3, LGALS1, LIG3, LYZ, MDM4, MFAP2, MMP9, NASP, PHPT1, POLH, POLR2B, PTGDS, RNASEH2B, SERPINA1, SERPINB1, SERPING1, SH3BP5, SIGLEC10, SIT1, SLC7A5, TCF3, TEK, TGFBI, TIMP1, TLR9, TMSB4X, TNFRSF4, TNFSF13B, TPD52, TYMP
